Paper: PMC8928224
Gene lists read by software from the paper's tables and supplementary files (Rummagene). Names were converted to human gene symbols, whatever the organism studied; row order is not kept.

Column: fcell-10-707405.nxml--miRNA
Caption: miRTarbase ((http://mirtarbase.mbc.nctu.edu.tw/), and miRDB (http://www.mirdb.org/). The correlations between mRNAs and miRNAs are shown in **Table 3**  Interaction between differentially expressed miRNAs and mRNAs associated with genomic instabilityRACGAP1CCDC137ZNF107EGLN3MCCSGPL1PRLR
Genes (18): BDNF, CHRDL1, DEPDC1, DRC2, ENO4, FHDC1, G6PD, HECW2, KIF5C, KLHL23, LCOR, PAX3, POU3F2, SALL3, SLC12A7, SLC52A2, SOX4, TGFBR2

Column: fcell-10-707405.nxml--mRNA
Genes (25): ALDOA, ARHGEF26, CFL2, COL1A1, COL4A4, COL5A2, GJA1, GRHL1, IDH2, IL11, LDLR, MAP2K6, MATR3, NPTX1, PAK1, PDCD6, STARD13, TGFBR2, THRB, TPPP, TSPAN12, UTRN, VAMP2, ZDHHC9, ZEB1

Column: fcell-10-707405.nxml--Unnamed_2
Genes (14): CCNB1, DAP, EDN1, HCAR2, HOXC8, HPRT1, MCM4, MID1IP1, MSMO1, PAPPA, PTPRT, SECISBP2L, SLC16A1, ZNF215

Column: fcell-10-707405.nxml--Unnamed_3
Genes (9): ARAP2, CEP55, CTDSPL, DLG5, DPYSL2, ELOVL6, LIPA, SAMD5, SMOC1

Column: fcell-10-707405.nxml--Unnamed_4
Genes (7): CCDC137, EGLN3, MCC, PRLR, RACGAP1, SGPL1, ZNF107

Column: Table2.xlsx-Sheet1-Supplementary_Table_S2_The_correlation_analysis_of_m6A_related_regulators_and_lncRNAs
Caption: Click here for additional data file
Genes (15): FTO, HNRNPA2B1, HNRNPC, IGF2BP1, IGF2BP2, IGF2BP3, METTL14, METTL3, RBM15, VIRMA, WTAP, YTHDC1, YTHDC2, YTHDF3, ZC3H13
